Paper: PMC7611553
Gene lists read by software from the paper's tables and supplementary files (Rummagene). Names were converted to human gene symbols, whatever the organism studied; row order is not kept.

Column: EMS127075-supplement-Source_data_Figure_2c.xlsx-IPA_analysis_Upstream_reg-2000-2019_QIAGEN_All_rights_reserved
Genes (464): ABCB7, ABCC8, ACOX1, ACTN4, ADCYAP1, ADRB3, AGPAT2, AGRP, AGT, AGTR1, AHR, AIFM1, AKT1, ALK, ALKBH1, ANGPT2, ANXA7, APC, APOE, APP, AREG, ARNT, ARNT2, ARRB1, ATE1, ATF2, ATF4, ATF6, ATF7, ATM, ATP7B, BANP, BCL2, BCL2L12, BLNK, BRD4, C1QBP, C5, CAB39L, CAMKK2, CASR, CAV3, CBLB, CBLC, CBX5, CBX7, CCNA2, CCND2, CCND3, CCNT1, CD28, CD38, CD40, CD5, CDK19, CDK5, CDK9, CDKN1A, CDKN2A, CEBPA, CEBPB, CETP, CFTR, CHUK, CLDN7, CLEC11A, CLPP, CNBP, CNR1, COL1A1, CREB1, CREM, CRP, CSF1, CSF1R, CSF3, CST5, CTNNB1, CTNNBIP1, CTSG, CXCR3, CYB5R4, CYP1A1, CYP2J2, CYP51A1, CYSLTR1, DAP3, DBI, DDX21, DDX25, DIRAS3, DNMT1, DNMT3A, DNMT3B, DNMT3L, DOT1L, DRAP1, DRD1, DYRK1B, E2F1, E2F3, E2F5, ECSIT, EGF, EGFR, EGR1, EHHADH, EHMT1, EIF2AK2, EIF2AK3, EIF2AK4, EIF3E, EIF4E, ELAVL1, ELF4, ELK1, ELK3, EPO, ERBB2, ERBB3, ERBB4, ERN1, ESRRA, ESRRG, EZR, F2, F7, FAAH, FANCD2, FASN, FBXO32, FBXW7, FGF1, FGF19, FGF2, FGF21, FGF4, FGFR1, FGFR4, FH, FLCN, FLI1, FLT1, FLT3, FMR1, FN1, FOLR1, FOS, FOXD3, FOXM1, FOXO1, FOXO3, FOXO4, FSTL3, GAST, GATA1, GCG, GCK, GDNF, GH1, GHRL, GPER1, GPX1, GRPR, GTF2I, H2AX, HDAC1, HDAC2, HDAC3, HIF1A, HK2, HMGA1, HMGB2, HMOX1, HNF1A, HNF4A, HNRNPU, HOXA5, HOXD10, HRAS, HSD17B4, HSF1, HSF2, HSPA5, HSPA9, HTT, IAPP, IFI16, IFNG, IFT57, IFT88, IGF1, IGF1R, IGF2, IKBKB, IKBKE, IL13, IL15, IL1A, IL1B, IL2, IL24, IL3, IL4, IL5, IL6, INS, INSIG1, INSIG2, INSR, IPMK, IRAK4, IRF4, IRS1, IRS2, ITGA5, JAG2, JARID2, JUN, KAT5, KDM1A, KDM5A, KDM8, KIF3A, KITLG, KL, KLF6, KLKB1, KRAS, KRIT1, LAMTOR1, LCK, LDHB, LDLR, LEP, LIF, LMNB1, LMX1A, LONP1, LRPPRC, MAF, MAFB, MALSU1, MAP2K7, MAP4K4, MAPK12, MAPK13, MAPK14, MAPK8, MAPK9, MAPT, MAX, MBD1, MC4R, MCU, MED1, MED13, MED15, MED30, MEF2D, MEN1, MET, MFN2, MFSD2A, MKI67, MMP12, MNT, MRPL14, MRTFA, MTBP, MTOR, MTPN, MUCL1, MXD1, MYC, MYCBP, MYCN, NANOG, NCOA2, NDRG1, NDUFA13, NEIL2, NELFA, NEUROD1, NF1, NFE2L1, NFE2L2, NFKBIA, NFYA, NFYB, NHERF1, NOTCH1, NOTCH3, NPC1, NR0B2, NR1D1, NR1H2, NR1H3, NR1I2, NR4A1, NR5A2, NRF1, NRG1, NRG4, NRIP1, NSUN3, NTRK2, NUAK1, NUBPL, OGA, OGT, ONECUT1, PAPOLA, PAX3, PDE6B, PDX1, PEX5L, PFKFB3, PIAS1, PIK3CA, PIK3R1, PIM1, PITX2, PKM, PLA2R1, PLCG1, PLIN1, PLIN5, PML, PNN, POLG, POMC, PON1, POR, POU2F1, PPARA, PPARD, PPARGC1A, PPARGC1B, PRDX2, PRKAA2, PRKAG3, PRKCD, PRKDC, PRKN, PSEN1, PSEN2, PSMB5, PSMB9, PTCH1, PTEN, PTP4A1, PYCARD, RAC2, RASSF1, RAX, RB1, RBL1, RBL2, RBM5, REL, RELA, RET, REV1, RHOA, RICTOR, RNASEH1, RNF187, RNF31, RNF40, RORA, RPL22, RPS15, RPS6KA4, RPTOR, RRM2B, RRP1B, RTN4, RXRA, RYR1, SAT1, SCAP, SCP2, SH3TC2, SHC1, SIM1, SIN3A, SIN3B, SIRT1, SIRT2, SIRT3, SIRT7, SKP2, SLC13A1, SLC25A4, SLC29A1, SLIT2, SMAD3, SMARCC1, SMYD1, SOD1, SOST, SP1, SPOP, SRC, SREBF1, SREBF2, SRSF2, SSTR2, STAT3, STAT5A, STK11, STOX1, SUB1, TAF1, TANK, TBP, TCF3, TCF7L1, TCL1A, TFAP2A, TFE3, TFRC, TG, TGFB1, THBS4, THOC5, THRB, TIA1, TIFA, TLE3, TNF, TNFSF11, TNFSF12, TP53, TP53INP1, TRAP1, TRIB1, TRPC4AP, TRPM2, TSC2, TSPO, TXN, TXNIP, UBR5, UCP1, UGCG, USP24, VAV1, VDR, VEGFA, VEGFD, VHL, WDFY2, WNT1, WT1, WWOX, XBP1, XIAP, XRCC6, YY1, ZC3H10, ZC3H12A, ZNF143
